Paper: PMC11904939
Source: Rummagene, which extracts columns of genes from supplementary tables. Genes are given as human symbols even where the study used another organism, and not in the table's order.

Column: ADVS-12-2413174-s002.xlsx-Sheet1-Supplementary_Table_1_Differentially_expressed_genes_in_MDA-MB-231_cells_treated_with_pristimerin_for_48_h_by_RNA_sequencing
Genes (804): NHERF2, KCNK3, ARID5A, TIMP2, SYTL1, EXTL2, RNF223, FGF21, TUBAL3, PELI3, ENC1, GFPT2, LIMA1, VEGFC, CAVIN1, TMEM255B, COL6A1, BAMBI, MARCKSL1, HAGHL, TUBE1, ULK1, STPG1, RNF144B, NT5DC2, MAML3, PLAC8, PINK1, MUC2, CAVIN2, QPCTL, TMEM238, KIAA0319, MRPL12, DHRS3, TCF7L1, IFIT3, BDNF, IFI35, RCN2, NAB2, PLEKHO1, PSORS1C1, SOCS1, EPHB2, TARBP1, MAP3K7CL, WNT9A, TMEM97, ZNF574, TUBG1, C6orf120, GCOM1, PDGFD, KIF20A, CTSD, PTX3, GNG11, CAPS2, BCL3, KLHL21, LRATD2, CRABP2, WFS1, WDR5B, AKR1C4, WFDC3, PSD, ANGPTL4, ECM1, IRF5, MSANTD3, TMEM38A, ERBB3, PAPPA2, SLC66A1, ENO2, CST4, RIGI, MRLN, FA2H, SPATA33, MAK, FAM217B, RTN4RL2, PLK1, POLR2J3, IGFBP6, KLF2, FAM216A, COMMD8, SLC6A8, SEMA7A, SPPL2A, SNTB1, SMAD9, ARHGAP40, PTPRR, RFX1, GRB7, CCDC78, ISG15, ADGRF5, OAS1, STAT4, SLC25A14, PLD2, ARC, MMP14, DUOXA1, ZNHIT6, PLEKHM1, TRIM2, CA2, KHDRBS3, NALCN, APOBEC3B, CBARP, RAB27B, PLIN3, VIM, DNM1, RILPL2, CDT1, NDRG1, SCEL, LDAF1, MTSS2, SSC5D, MAN1A1, PTGES, FHL3, SORBS2, GADD45G, TNFAIP2, DLGAP4, SLC9A1, PCBP3, SLAMF7, BMAL2, PPARGC1A, BCAT1, CSTA, PCDHB13, GJB2, FLG2, DNAH5, SPANXB1, LEPR, BRPF3, MAD1L1, MUC5AC, CASD1, ANAPC10, S100A10, GJB3, MRPL47, MKKS, BTG2, STRIP2, KCTD7, FGFR1, ALOXE3, MAP3K14, CHST11, SEMA4B, CHMP4C, FZD8, GPRIN1, TBPL1, ACTG1, CCDC167, ARSA, ANKDD1A, TRAPPC6A, MYO16, KRT19, FSCN1, HSPA6, RUBCN, TRMT13, HIPK2, ERF, MMP24, STARD8, SHANK3, B3GNT3, PORCN, WNT7B, CRIP2, FAM124A, BRI3, ENTREP1, SAMD4B, SLFN12, EHD2, MAP1A, IGFN1, KRT81, LAMB3, SDC2, NECTIN1, SLC16A3, CDK18, P3H2, FTL, FAM110A, PLAUR, SLC7A2, TGFB2, SPDEF, APOL2, PLIN2, LMBRD2, DNASE1L1, KLF10, TUBB4B, SNAPC2, CD24, ABCC9, ARHGDIA, TRDMT1, AKR1C3, CPNE5, ARHGEF9, VWA7, TCTN2, S100A3, ZFAND1, SLC35E4, MAP1S, GPC1, NR4A1, ARB2A, TIA1, TFPI2, FGFR3, TNXB, BMF, PDE7B, CYP1B1, ZSWIM3, RPE65, PNPLA1, SLC12A4, MNMIP1, ELF3, KCNMA1, DYSF, BCORL1, CIZ1, RAMP1, IER5, ROR1, ADAMTS20, RPS23, TGFB1I1, SPNS2, PDXP, MIA2, MYO18A, HIC2, SERPINA5, TMX3, CAAP1, FOXC1, COL17A1, SERPINA1, TNFAIP3, TUBB, DUOX1, SAT1, PABIR3, BAIAP3, SHISA3, CSGALNACT1, STON2, HOXD1, DNMT3B, CYP2U1, POLR1H, GREB1, GPER1, SEMA3E, GJC2, LAMP3, CRMP1, TPRN, KICS2, SLC2A3, ZYX, FOS, IER3IP1, ALDOC, BHLHE41, ZNF526, TIPARP, MAMDC4, NOTCH1, NET1, NAT16, LIPG, PPP1R13L, SLC38A2, PLAC1, CCN2, CCL20, PFKFB4, SEMA6B, LOXL4, LPAR5, SPMAP2, NAP1L5, DCTN6, FLNA, HSPB8, TRPV3, ZBTB45, ZBTB4, ERH, TMEM80, MT-CO3, CIC, KRT15, TCIM, PPP1R9A, NR1D1, MAPK7, FOSL1, ZNF483, CDKN1A, ATPSCKMT, PLCB1, SLC6A6, SLC22A23, GPR17, TSPYL2, CRLF2, PARVA, ETS1, SERF1B, CCNE1, C1R, MICALL1, CABLES2, EEF1A2, SAMD12, SPRY1, C5orf47, PDIK1L, CLDN4, PIEZO2, TMEM214, KRIT1, TUBA4A, MMP13, BKGD, PLEC, TICAM1, LOX, AKR1B10, S1PR2, SH2D2A, PLA2G4C, PXN, GATA2, PML, PDGFRL, ATN1, INHBE, PRSS3, STXBP1, PABPC1L, LMNA, INSL4, SLC16A13, FST, ATP2B4, MRPS17, TMEM106A, GLRB, SH3RF3, MUC6, AASDHPPT, COL1A1, PTGR1, TAS2R14, BCAR1, CLU, PCDH1, MAP9, DBNDD1, ST3GAL5, ADM, HID1, TSPOAP1, PACS1, DES, OGFRL1, UCN2, SNTA1, MUC5B, KRT86, NUAK2, CFAP68, TMEM158, SFTPB, HSPA12A, KRTAP2-3, C2CD4C, BIK, RBMS2, LTBP3, CLIC3, C17orf58, SQSTM1, E2F1, CCDC71L, CD44, MAST3, OSGIN1, PDIA5, BMP6, TUBB2A, GNB2, UCP2, MZT1, CLTCL1, HOMER3, TENM1, MOB4, LRRC49, IMMP1L, IL31RA, OGG1, MRPL54, CEACAM19, MANSC1, SERPINB5, IFI27, RPP40, CCDC25, G6PD, LIMS2, IFIT1, LACTB2, PPP2R5D, IL32, FHDC1, MBOAT2, IL22RA1, CCN1, NAV3, SLC38A12, PDLIM7, CSTB, SHANK1, ARL4D, MT2A, GPR153, TP53INP2, HPCAL1, AKR1C2, MICU3, RP1L1, SERPINE2, CALM2, PAQR4, MMADHC, RAPH1, TTC9, DUSP10, RBM39, ABCA1, MMP1, PLCXD1, BCKDK, LIAS, MTMR11, TRUB1, ESAM, FAM9B, MAFA, BLACAT1, OTUD1, ZNF296, ITGAX, POR, MYLK, RAC2, VASN, FOXQ1, HSPA8, PSPH, GIPR, DKK1, APOBEC3F, RGCC, DDX60L, FAM219A, FBXO4, SMAD6, GMFG, TBC1D10B, RASIP1, GREB1L, TLCD2, TUBA1C, ADGRG1, DEPTOR, PBX1, MUC1, THEMIS2, TBXA2R, NCF2, ATP6V0A1, NHSL3, TCN1, APOL1, DUSP8, PAQR5, CDA, CDK5R2, GLIS2, SNAI1, TCTA, PRMT3, CAVIN3, MAP3K9, EPPK1, FN3K, FKBP7, ADAT3, SPATA32, CNTNAP3, TNFRSF9, TMT1A, KITLG, GPR15, LYPD3, EGLN3, HPCAL4, GTF2A1, FREM2, GDF15, IFIT2, MATK, TRIM66, CSPG4, P3H3, EEIG1, BCAS1, ODAD1, SERPIND1, HSPA1B, GPX3, ITGB4, POGLUT1, DPYSL3, ADAMTSL4, ZFPM1, WDPCP, IL11, MYO15B, MOB3A, MYPN, FOXP2, PANX2, RABAC1, KANK3, CA9, KCNS3, ARID3A, NEBL, MKX, FAM221A, NSMF, MFSD12, PKIB, PTGS2, MBLAC2, MFAP4, SAMD13, ZNF341, DYRK2, DNAJC12, TESMIN, TUBB4A, MYADM, ADGRE5, AP5B1, NRIP1, APCDD1L, ANKEF1, POLR2A, CACNG7, EEF1AKMT2, SLC25A1, ZNF385A, LGR4, PON3, RBM27, CXCL8, C6orf52, SPRYD3, AJUBA, PPFIA4, HKDC1, ZBTB7A, ATP8A1, SFN, NDUFC2, ATOH8, KALRN, CRISPLD2, COXFA4L2, ADGRA2, IFFO1, MALL, KCTD11, PDLIM4, CLDN1, HES2, PRDM1, HCFC1R1, FSIP2, TRIM47, TAPBPL, ZFP36, RADIL, SECTM1, SNAI2, FGD1, TKFC, JARID2, RBMS3, ZNF70, TUBA1A, AVIL, PDE4B, METRNL, E2F7, TLCD1, PLXNA3, HSPA2, CARF, COL6A3, PAQR7, CD22, TMEM267, TCF7, PDE4D, NXPH4, GADD45A, RELT, S100A2, ADAM12, ZNF775, FTH1, ADSL, VPS37D, PRKCE, UGDH, TMOD2, ANO7, FLVCR2, SATB1, MYH15, SLC30A3, CCDC17, SHLD3, SLC6A16, RIN1, NFKBIZ, DHRS9, MYOM2, ACO1, COL6A2, TUBB6, RESF1, SH3TC2, AHNAK2, HMOX1, MECOM, ZNF268, PER1, PPM1H, MTCL1, SEL1L3, AKR1C1, NR3C1, IFT80, SCAF1, PLPP3, CDCP1, RRM2, PKMYT1, PPP1R18, CGNL1, HIGD1A, GPNMB, CDR2L, TM4SF19, ALDH4A1, MYBL2, L1CAM, RIPOR1, RPGRIP1, F8A1, TXNDC5, S1PR3, ADPRHL1, TGFB1, PLEK2, CTH, PIR, AKAP6, SCNN1A, ITGA5, SLC29A4, UMAD1, TMEM218, LSR, SNX21, CDKN1C, MYL5, VSIG1, FBN2, MRPL1, RAP1GAP, GBA1, DOP1A, C4orf33, TUBA1B, TNFSF18, MAP3K6, EYA4, TRIML2, IL6R, MICALL2, SERINC2, RAC1, CXCL1, GABRG1, TRIM9, SCART1, SLC39A10, GPS2, HK1, SRSF1, IRX5, RNF145, FSTL3, RRP15, CTSL, LRFN3, ZBTB7C, DNAJB1, IKZF2, LFNG, IFI44L, PGM2L1, TBC1D2, IGFBP7, AHRR, CCNF, FAM171A2, CCDC200, BHLHE40, SH3BGRL3, AOX1, EPB41L1, ANKRD33B, PNRC1, CHRNA5, KLRC2, GRHL3, INHBB, ZNF808, AMIGO1, CASP2, PITPNM3, GDPD5, C6orf141, SERTAD1, BEX2, CST2, DLC1, PAX8, LCP1, TENT5C, PLIN4, SPTBN5, CCDC187, PHEX, HIC1, PGP, IMPACT, B4GALNT1, TMEM91, ESS2, OLFM2, ZSWIM4, SRRM3

Column: ADVS-12-2413174-s001.xlsx-Sheet1-Unnamed_1
Genes (62): TADA3, ATAD5, NOD1, GRHPR, GALK1, HSPA8, QTRT1, SPEF2, PLAU, NDUFV1, TRIM25, NEDD9, SEC22B, PPP1R21, NSRP1, ELL, PMVK, FBF1, PLOD2, RBM22, USE1, SEC14L2, BABAM1, VIRMA, GNPTG, MED30, CDAN1, RRP7A, COL1A2, ADAMTS2, PSMA7, ALKBH2, CCPG1, LZTFL1, GDAP2, RPL37, EXOSC4, MINDY3, DNLZ, CDC34, LRP2, RER1, CHMP3, GTSE1, TRPM2, SPDL1, EHBP1, PMAIP1, ZMIZ1, RILPL2, HEXA, RAB11FIP5, RAB11FIP1, GON7, USP40, NDUFA10, COX7A2, LSM5, TXNDC15, HPS6, NECTIN3, BBX
